Paper: PMC8102183
Gene lists read by software from the paper's tables and supplementary files (Rummagene). Names were converted to human gene symbols, whatever the organism studied; row order is not kept.

Column: 41375_2020_1093_MOESM3_ESM.xlsx-Sheet1-Supplementary_Table_S2_Gene_Panel
Caption: targeted next-generation sequencing analyzing the whole coding regions of 275 cancer related genes (Table **S2**)  Supplementary Table S2. Gene panel
Genes (49): ABL1, ACVR1B, AKT1, AKT2, AKT3, ALK, AMER1, APC, AR, ARAF, ARID1A, ARID1B, ARID2, ASXL1, ATM, ATR, ATRX, AURKA, AURKB, AURKC, AXIN1, AXIN2, B2M, BAP1, BCL2, BCL6, BCOR, BCORL1, BCR, BLM, BRAF, BRCA1, BRCA2, BRIP1, BTK, CALR, CARD11, CBL, CBLB, CBLC, CCND1, CCND3, CCNE1, CD79A, CD79B, CDC73, CDK12, CDK4, CDK6

Column: 41375_2020_1093_MOESM3_ESM.xlsx-Sheet1-Unnamed_1
Caption: targeted next-generation sequencing analyzing the whole coding regions of 275 cancer related genes (Table **S2**)  Supplementary Table S2. Gene panel
Genes (44): CEBPA, CHEK1, CIC, CSF1R, CTCF, CTNNA1, CTNNB1, CUX1, CXCR4, CYLD, DAXX, DDR2, DICER1, DNM2, DNMT3A, DOT1L, EED, EGLN1, EP300, EPAS1, EPHA3, EPHA5, ERBB3, ERBB4, ERG, ETV6, EXO1, EZH2, FANCA, FANCC, FANCD2, FANCE, FANCF, FANCG, FBXW7, FGF4, FGF6, FGFR1, FGFR2, FGFR3, FGFR4, FH, FLCN, FLT3

Column: 41375_2020_1093_MOESM3_ESM.xlsx-Sheet1-Unnamed_2
Caption: targeted next-generation sequencing analyzing the whole coding regions of 275 cancer related genes (Table **S2**)  Supplementary Table S2. Gene panel
Genes (46): FOXL2, FUBP1, GALNT12, GATA1, GATA2, GATA3, GEN1, GNA11, GNAQ, GNAS, GREM1, GRIN2A, H3-3A, HGF, HNF1A, HOXB13, HRAS, HSP90AA1, ID3, IDH1, IDH2, IGF1R, IKZF1, IKZF3, IL7R, INHBA, IRF4, JAK1, JAK2, JAK3, KDM5C, KDM6A, KEAP1, KMT2A, KMT2B, KMT2C, KMT2D, KRAS, LRP1B, MAP3K14, MCL1, MDM2, MDM4, MED12, MEF2B, MEN1

Column: 41375_2020_1093_MOESM3_ESM.xlsx-Sheet1-Unnamed_3
Caption: targeted next-generation sequencing analyzing the whole coding regions of 275 cancer related genes (Table **S2**)  Supplementary Table S2. Gene panel
Genes (50): MET, MITF, MLH1, MPL, MRE11, MSH2, MSH6, MTOR, MUTYH, MYC, MYCL, MYCN, MYD88, NF1, NF2, NFE2L2, NKX2-1, NOTCH1, NOTCH2, NOTCH3, NPM1, NRAS, NSD1, NTRK1, NTRK2, NTRK3, PAK3, PALB2, PAX5, PBRM1, PDGFRA, PDGFRB, PHF6, PIM1, PLCG1, PMS1, PMS2, POLD1, POLE, PPM1D, PPP2R1A, PRDM1, PRKAR1A, PRKDC, PRSS1, PTCH1, PTEN, PTPN11, RAC1, RAD21

Column: 41375_2020_1093_MOESM3_ESM.xlsx-Sheet1-Unnamed_4
Caption: targeted next-generation sequencing analyzing the whole coding regions of 275 cancer related genes (Table **S2**)  Supplementary Table S2. Gene panel
Genes (49): RAD50, RAD51, RAF1, RB1, RET, RHEB, RHOA, RIT1, RNF43, ROS1, SDHB, SETBP1, SETD2, SF3B1, SMARCA4, SMARCB1, SMC3, SMO, SOCS1, SOX2, SOX9, SPOP, SRC, SRSF2, STAG2, STAT3, SUFU, SUZ12, TAL1, TCF3, TERT, TET2, TGFBR2, TNFAIP3, TNFRSF14, TP53, TRAF3, TSC1, TSC2, TSHR, U2AF1, U2AF2, VHL, WT1, XPO1, XRCC2, XRCC3, ZNF217, ZRSR2

Column: 41375_2020_1093_MOESM8_ESM.xlsx-Sheet1-Supplementary_Table_S7_Variants_from_publish_dataset_List_of_variants_found_in_the_re-analysis_of_published_data_in_genes_present_in_our_panel
Caption: TP53 were the most common genetic events on re-analysis of publicly available datasets (Table **S7**)  Supplementary Table S7. Variants from publish dataset
Genes (34): ALK, ARID1A, ARID2, BCL2, BCR, CSF1R, CXCR4, EPHA3, EPHA5, ERBB2, ERBB4, FAS, FGFR3, FLT3, FLT4, FOXL2, JAK1, KMT2C, KMT2D, LRP1B, MAP2K4, MAPK1, NOTCH1, PDGFRA, PDGFRB, PIK3CA, PRDM1, PTCH1, SETBP1, SMAD4, SOCS1, STAT3, TET2, TP53

Column: 41375_2020_1093_MOESM4_ESM.xlsx-Sheet1-Supplementary_Table_S3_Variants_Identified_List_of_non-synonymous_variants_found_throught_the_whole_cohort_by_targeted_DNA_Sequencing
Caption: and 43 among the cell lines, with 27 genes in common (Fig. S2, Table **S3**)  Supplementary Table S3. Variants Identified
Genes (146): ABL1, AKT1, AKT2, ALK, ARID1A, ARID2, ASXL1, ATM, ATR, AURKC, AXIN2, BCR, BIRC3, BLM, BRAF, BRCA1, BRCA2, CARD11, CBLB, CCND1, CCNE1, CD274, CDH1, CDK12, CDK4, CHEK1, CHEK2, CIC, CREBBP, CSF1R, CSF3R, CTCF, CTNNA1, CTNNB1, CUX1, CXCR4, CYLD, DAXX, DICER1, DNM2, DNMT3A, DOT1L, EP300, EPAS1, EPHA3, EPHA5, ERBB4, ERG, ESR1, ETV6, EXO1, EZH2, FANCA, FANCC, FBXW7, FGF6, FGFR3, FGFR4, FLT3, FLT4, FUBP1, GALNT12, GEN1, GNAQ, GNAS, GRIN2A, H3-3A, HGF, HNF1A, IDH1, IDH2, IGF1R, INHBA, JAK1, JAK2, JAK3, KAT6A, KDM6A, KDR, KEAP1, KIT, KMT2A, KMT2B, KMT2C, KMT2D, LRP1B, MCL1, MDM4, MED12, MET, MPL, MRE11, MSH2, MSH6, MTOR, MYC, MYCL, MYD88, NF1, NFE2L2, NFKBIA, NKX2-1, NOTCH1, NOTCH2, NOTCH3, NRAS, NSD1, NTRK3, PAK3, PIK3R2, PIM1, PLCG1, POLE, PRDM1, PRKDC, PRSS1, PTCH1, PTPN11, RAC1, RAD21, RB1, RET, ROS1, SETBP1, SETD2, SF3B1, SMARCA4, SMARCB1, SMC3, SOCS1, SOX9, SRC, STAG2, STAT3, SUFU, SUZ12, TAL1, TCF3, TET2, TGFBR2, TNFAIP3, TP53, TRAF3, TSC1, TSC2, XRCC3

Column: 41375_2020_1093_MOESM5_ESM.xlsx-Sheet1-Supplementary_Table_S4_A-C_-_Main_genes_mutated_in_patients_with_poor_prognosis
Caption: ALCL patients, mutations within TP53 (28%) and EPHA5 (19%) were the most common (Table **S4**)  Supplementary Table S4 A-C. Main genes mutated in patients with poor prognosis
Genes (12): ATR, EPHA3, EPHA5, JAK1, KMT2D, LRP1B, MSH6, PRDM1, SOCS1, STAT3, TET2, TP53

Column: 41375_2020_1093_MOESM5_ESM.xlsx-Sheet1-Unnamed_5
Caption: ALCL patients, mutations within TP53 (28%) and EPHA5 (19%) were the most common (Table **S4**)  Supplementary Table S4 A-C. Main genes mutated in patients with poor prognosis
Genes (6): EPHA3, EPHA5, JAK1, PRDM1, STAT3, TP53

Column: 41375_2020_1093_MOESM5_ESM.xlsx-Sheet1-Unnamed_10
Caption: ALCL patients, mutations within TP53 (28%) and EPHA5 (19%) were the most common (Table **S4**)  Supplementary Table S4 A-C. Main genes mutated in patients with poor prognosis
Genes (9): ATR, EPHA3, EPHA5, JAK1, KMT2D, LRP1B, STAT3, TET2, TP53
